Paper: PMC4457542
Source: Rummagene, which extracts columns of genes from supplementary tables. Genes are given as human symbols even where the study used another organism, and not in the table's order.

Column: v1.xml-Table_1-Number
Genes (6): GRIN2B, EDNRB, HOXA9, NID2, KIF1A, DCC
